Paper: PMC8040704 (part 1 of 2)
Source: Rummagene, which extracts columns of genes from supplementary tables. Genes are given as human symbols even where the study used another organism, and not in the table's order.

Column: jcav12p2673s2.xlsx-t-test-Unnamed_0
Caption: Supplementary table 3  Click here for additional data file
Genes (1121): AAMP ABCA12 ABCA7 ABCC12 ABCC4 ABHD14A ABHD2 ABRAXAS2 ABT1 ACER3 ACOT4 ACRBP ACTBL2 ACTR3B ACY1 ADAR ADCK2 ADCYAP1R1 ADGRA2 ADGRE1 ADIPOR2 ADK ADSS2 AFAP1L1 AGAP1 AGFG2 AHDC1 AHNAK AIDA AIFM3 AIRIM AKAP5 AKAP6 AKNA AKR1A1 AKR1C3 ALDH1L2 ALG10 ALKBH2 ALMS1 AMACR AMMECR1 AMPD1 AMPD2 AMY1C ANAPC1 ANGPT4 ANGPTL2 ANKAR ANKFN1 ANKRD30B ANKRD40 AOC3 AP2B1 APBA2 APBA3 APOL3 APOOL AQP10 ARC ARF1 ARF5 ARHGAP9 ARID3B ARL15 ARL2 ARPC2 ARRB1 ARRDC3 ARRDC4 ASAH2B ASF1B ASPHD1 ASXL2 ATG2B ATL1 ATOH7 ATP5MC1 ATP6AP1 ATP6V0D2 ATP6V1E1 ATXN1L AURKB AUTS2 B3GALNT1 B4GALNT3 B4GALT2 B4GALT5 B9D2 BABAM1 BABAM2 BAGE BAIAP2L2 BAK1 BBS7 BCL10 BCL2L11 BCL7C BEST1 BEST2 BEX5 BICC1 BIRC3 BLCAP BLID BLOC1S3 BLTP3A BMAL2 BMPR2 BNIP1 BNIPL BST1 BTAF1 BTBD1 BTBD2 BTBD7 BTC C10orf143 C12orf60 C14orf119 C15orf40 C19orf53 C19orf73 C1RL C22orf39 C2orf42 C2orf69 C3 C3orf52 C3orf70 C5orf34 C6orf15 C7orf57 C9orf152 C9orf43 CALCRL CALHM5 CAMK1D CAMK2N2 CAMSAP2 CAND2 CANX CAPN8 CAPNS1 CAPNS2 CAPRIN2 CAPZA2 CARF CATSPERE CCDC116 CCDC121 CCDC142 CCDC15 CCDC169-SOHLH2 CCDC43 CCDC92 CCND1 CCNP CCSER2 CD177 CD28 CD74 CD81 CD86 CDC42EP3 CDC5L CDCA3 CDCA4 CDIPT CDK17 CDK2AP2 CDK5RAP3 CDK8 CDS1 CDYL CEP104 CEP55 CEP95 CFAP70 CFAP99 CHD4 CHI3L2 CHIC1 CHIC2 CHRNA3 CHST1 CIB1 CIMIP2C CISH CLBA1 CLDN9 CLN3 CLOCK CLTC CLU CMTM3 CNBD2 CNGA4 CNIH4 CNNM4 CNTNAP3 COASY COBLL1 COL11A1 COL13A1 COL18A1 COLQ COMMD5 COPE COPS4 COPS6 COPS7A COQ8B CORO2A CORO7-PAM16 COX4I1 COX7A2L COXFA4L3 CPAP CPEB3 CPNE1 CPNE4 CRB3 CRK CRNN CRY1 CRYAB CSDE1 CSGALNACT2 CSMD1 CSNK2A1 CSPP1 CSRNP2 CTBP2 CTSA CTSD CTSZ CUL2 CUL3 CXCL16 CYB561A3 CYC1 CYGB CYLD CZIB DAO DAW1 DCAF5 DDI2 DDX50 DDX6 DENND2A DESI2 DEXI DGKE DHFR DHRS2 DHX15 DIS3L DMAC2 DMBT1 DMKN DMRTA1 DMTF1 DNAAF10 DNAAF2 DNAJB6 DNAJC15 DNASE2 DNER DNLZ DNM1L DOK7 DPY19L2 DRAP1 DRICH1 DTHD1 DTX2 DUSP8 DYNC1LI2 DYRK4 E2F3 E2F7 EBF1 ECM1 ECPAS ECSIT EDN2 EFCAB10 EFEMP1 EFHD2 EGF ELAPOR1 ELF1 ELL2 ELOB ELOF1 ELP2 ELP5 EMC4 EME2 EML5 ENPEP ENPP2 ENPP4 EPC2 EPOP EPSTI1 ERC1 ERCC8 ERGIC3 ERICH3 ERICH5 ERICH6 ERLIN1 ESF1 ESRP2 ESRRA EVA1A EXO5 EXOC5 EXOSC5 EZHIP F2RL2 FAAP24 FAH FAHD2A FAHD2B FAM107B FAM110D FAM124A FAM135A FAM13B FAM168B FAM209A FAM217B FAM222B FAM227A FAM32A FANCM FARS2 FBXO24 FBXO30 FBXO48 FBXW10B FCF1 FCGBP FCHSD1 FGF19 FGFR2 FGFRL1 FGR FHL3 FILIP1 FIS1 FKBP2 FKBP8 FOXO3B FOXRED1 FOXRED2 FRK FRRS1 FUBP3 FUT1 FUT9 FYTTD1 FZD8 G3BP2 G6PD GABRG1 GDPD3 GDPD5 GFER GFOD2 GGH GIGYF1 GIGYF2 GIMAP2 GIN1 GIT1 GK GLRX3 GLS2 GNA12 GNAT2 GNG11 GOLGA1 GOLGA6L10 GOLGA7B GON4L GPCPD1 GPR137B GPR75 GPR84 GPRIN2 GPSM3 GRHPR GRID2 GRK2 GRN GRPEL2 GSTZ1 GXYLT1 GYG2 H2AC13 H2AZ1 H3C13 H4C8 HACD2 HAL HBS1L HDAC10 HDAC3 HDAC4 HDHD3 HDX HEATR5A HELQ HENMT1 HERPUD1 HFE HIPK2 HIVEP1 HLA-B HLA-DMA HLA-DPA1 HLA-DRA HLCS HMOX1 HPS1 HPS5 HSD17B14 HSD17B2 HTT ICA1 ICE2 IFI16 IFI30 IFI44 IFI6 IFIH1 IFIT3 IFNAR1 IFNL1 IFT57 IGSF3 IGSF9B IL6 INAVA INF2 ING3 ING5 INSL4 IQCF1 IQCH IRAG1 IRF5 ISM1 ITGA10 ITGA7 ITGAM ITPRID2 ITSN2 JMJD7 JOSD1 JPT1 KANK3 KAT6A KATNBL1 KCNV1 KCTD10 KCTD20 KCTD7 KCTD9 KDF1 KDM6B KDM7A KEL KIAA1328 KIF22 KLHDC1 KLHL20 KLHL4 KLHL9 KLK14 KLK8 KMO KMT5A KPNB1 KPTN KRT7 KRT8 KRT83 KRT9 KRTAP2-1 KRTCAP2 L3HYPDH LAPTM5 LFNG LHFPL2 LHX9 LIAT1 LIN52 LIN54 LINGO2 LIPT2 LLGL2 LNPEP LOC728743 LPCAT3 LRIG3 LRRC26 LRRC39 LRRC70 LRRFIP1 LRRN4 LRRTM4 LSMEM2 LTB4R LTB4R2 LTBR LY6D LY6E LYNX1 LYPD1 LYPLA2 LZIC MACROD2 MADD MAF1 MAFK MAGEA2B MAGEC1 MAML1 MAMSTR MAN1B1 MANBAL MAP2 MAPK1 MAPK12 MAPK6 MAPK8 MAPKAPK5 MARCHF5 MARVELD2 MCRS1 MDC1 MDH2 MECP2 MECR MED1 MED24 MED26 MEGF11 MEN1 METTL16 MFN1 MGLL MIA2 MIB2 MINDY1 MKX MMP7 MMS19 MOB3B MORN3 MPP3 MRAS MRNIP MRPL14 MRPL51 MRPL53 MSANTD2 MSANTD4 MT1M MTF1 MTFR1 MTMR1 MTMR12 MTMR9 MTUS2 MUC12 MUSK MUTYH MVB12A MYBPC3 MYH7B MYL5 MYL6 MYO5A MYOZ3 NAA25 NAA38 NABP1 NADSYN1 NANP NAPRT NAT2 NAV3 NBPF3 NCAN NCBP2AS2 NCCRP1 NCF2 NDP NDUFA9 NDUFB7 NDUFV1 NEB NELFB NEURL2 NFATC2IP NFE2L2 NFKBIE NFYB NHERF2 NHSL1 NME4 NME6 NMRAL1 NOP10 NOS2 NOTUM NPIPB9 NPNT NPTXR NR2C1 NRAS NRDE2 NRG1 NRGN NRIP3 NRM NSD3 NSDHL NSF NSRP1 NTF4 NUDT16 NUDT19 NUDT9 NUGGC NUMBL NUP205 NUP98 NUTM2F NXNL2 NYX OAS1 OBI1 OBSCN OBSL1 OR2AG2 ORMDL1 OSBPL11 OSTM1 OTUD4 OTUD7B OVCH2 OXSM P2RX6 P4HA3 PABPC3 PACS2 PACSIN1 PAFAH1B1 PAFAH1B2 PAFAH1B3 PANK3 PARD3 PATL1 PAX9 PAXBP1 PCDH19 PCDHB10 PCDHB15 PCDHGB7 PCDHGC5 PCF11 PCGF5 PCGF6 PCNT PDCD10 PDE4D PDE6A PDPK1 PDPN PDPR PDXK PDZD11 PDZD8 PEAK1 PEF1 PELI3 PEMT PFKFB4 PGGT1B PGLS PGRMC1 PHF12 PHF19 PHF8 PHKA1 PHLDB2 PI4K2A PICALM PIGA PIGL PIGY PIH1D1 PIK3C2A PIP4P1 PISD PKHD1 PKNOX2 PLA2G4E PLCE1 PLCL2 PLEKHO1 PLK1 PLOD2 PLPP2 PLPPR2 PMS2 POC1A POLR2J POLR3A POMGNT1 POR POTEJ POU3F2 PPARD PPFIA1 PPIE PPME1 PPP1R13B PPP1R2 PPP1R21 PPP3R1 PPP4C PPP4R3A PRAM1 PRDX2 PRELID2 PRICKLE4 PRKAB2 PRMT2 PRODH PRPF18 PRPF39 PRPH PRPSAP1 PRR13 PRRX1 PRXL2C PSMB3 PSMB4 PSMB5 PSMB6 PSME4 PTH1R PTPN22 PTPRA PTPRCAP PYGO2 PYURF QRICH2 QSER1 QTGAL RAB18 RAB23 RAB29 RAB3C RAB3GAP1 RAB3IL1 RAB40AL RAB40B RAD17 RAD23B RAD51B RAD54B RAET1G RAI1 RAI14 RALB RALGAPB RANBP2 RAP1GAP2 RAP2C RAPH1 RASGRF2 RASSF6 RBAK-RBAKDN RBBP9 RBM39 RC3H2 RCN3 REC8 REP15 RFNG RGS16 RGS2 RHBDL1 RIBC2 RIMBP3 RIPK2 RLF RND2 RNF187 RNF2 RNF24 RNF26 RNF6 RNGTT ROCK2 ROGDI RORC RPL10 RPL29 RPL7A RPLP0 RPP14 RPP38 RPS19 RPS6KA5 RPS6KC1 RPUSD3 RREB1 RRM1 RRN3 RTL8A RTL8B RUNX1T1 S100A16 S100A5 S100P SACS SAMD12 SAMD4A SAMD9 SAP30 SAP30L SATB2 SAXO4 SBNO2 SCAF8 SCFD1 SCGB1A1 SCN4A SCYL2 SDC4 SDS SEC16A SEC61B SEC62 SEC63 SEMA4F SEMA6A SENP1 SEPTIN6 SERBP1 SERP1 SERPINE2 SERPINF1 SEZ6L2 SFMBT1 SGPL1 SGSM3 SGTB SH3BP1 SHC4 SHH SHOC1 SIGLEC15 SIKE1 SIPA1L1 SIRPG SIRT2 SLC22A3 SLC24A4 SLC25A30 SLC25A45 SLC25A47 SLC25A6 SLC2A4 SLC31A1 SLC34A1 SLC35B3 SLC35D4 SLC37A1 SLC38A1 SLC38A2 SLC39A2 SLC39A6 SLC3A1 SLC41A2 SLCO2A1 SLIT1 SLIT3 SLK SMAD2 SMARCAL1 SMARCC1 SMC1A SMC1B SMDT1 SMIM13 SMIM5 SMIM8 SMURF1 SMYD2 SNRPB SNRPD3 SNX15 SNX5 SNX6 SOBP SORBS3 SOS2 SOST SPAG8 SPATA20 SPEG SPMAP1 SPPL2A SPTLC2 SPTY2D1 SRD5A1 SRD5A3 SRP72 SRRM1 SS18 SSNA1 ST3GAL6 STAC3 STAT1 STK38L STX4 STX6 STYK1 SUN3 SYNGR2 SYT7 SYT9 SYTL1 TACC2 TACC3 TAGAP TAS2R14 TAS2R50 TATDN1 TBC1D10A TBC1D3F TBP TCF20 TCN2 TECR TENT2 TET2 TET3 TEX14 TEX264 TEX9 TFCP2L1 TFPT TGFB1I1 TGOLN2 TIGD2 TLN2 TLR3 TLR4 TMED5 TMEM106A TMEM141 TMEM165 TMEM205 TMEM208 TMEM243 TMEM255B TMEM266 TMEM54 TMEM70 TMEM86A TMEM87A TMUB1 TNFRSF4 TNPO1 TOR1AIP2 TP53BP2 TP73 TPRA1 TRAK2 TRAPPC8 TRIM44 TRIM7 TRIP11 TRIP12 TRMT44 TRMT61B TRPV3 TSNARE1 TSPAN18 TSPAN4 TSSK3 TST TTBK1 TTC12 TTC14 TTLL5 TUBA4B TUBA8 TULP4 TWF2 TXNRD1 TXNRD2 TYSND1 TZMP1 UAP1 UBE2I UBE2K UBE2Q2 UBE2Z UBE3A UBE3C UBE3D UBLCP1 UBQLN1 UBR1 UBXN11 UBXN2A UBXN2B UCHL1 UCN2 UFM1 ULK1 UNC119B UNC45A UNC80 UQCRC1 UROD USP11 USP12 USP15 USP37 USP53 UTP14C UVSSA VASH2 VLDLR VMA21 VPS11 WAPL WASHC3 WDR13 WDR82 WNT2B WNT4 WRN WTAP XIAP XPOT XPR1 YBX1 YIF1B YIPF3 YLPM1 ZBTB17 ZBTB21 ZBTB7A ZC3H12C ZC3H14 ZC3H8 ZC3HAV1 ZDHHC12 ZDHHC23 ZFAT ZFP28 ZFTRAF1 ZG16B ZMYM5 ZNF10 ZNF107 ZNF12 ZNF140 ZNF189 ZNF200 ZNF233 ZNF254 ZNF281 ZNF287 ZNF317 ZNF354C ZNF396 ZNF419 ZNF445 ZNF470 ZNF484 ZNF562 ZNF564 ZNF569 ZNF571 ZNF573 ZNF599 ZNF609 ZNF619 ZNF624 ZNF625 ZNF626 ZNF629 ZNF708 ZNF75A ZNF775 ZNF785 ZNF829 ZNF844 ZNF846 ZNF853 ZNF90 ZRANB1 ZSCAN26 ZUP1

Column: jcav12p2673s2.xlsx-t-test-Unnamed_5
Caption: Supplementary table 3  Click here for additional data file
Genes (1125): AAMP ABCA12 ABCA7 ABCC12 ABCC4 ABHD14A ABHD2 ABRAXAS2 ABT1 ACER3 ACOT4 ACRBP ACTBL2 ACTR3B ACY1 ADAR ADCK2 ADCYAP1R1 ADGRA2 ADGRE1 ADIPOR2 ADK ADSS2 AFAP1L1 AGAP1 AGFG2 AHDC1 AHNAK AIDA AIFM3 AIRIM AKAP5 AKAP6 AKNA AKR1A1 AKR1C3 ALDH1L2 ALG10 ALKBH2 ALMS1 AMACR AMMECR1 AMPD1 AMPD2 AMY1C ANAPC1 ANGPT4 ANGPTL2 ANKAR ANKFN1 ANKRD30B ANKRD40 AOC3 AP2B1 APBA2 APBA3 APOL3 APOOL AQP10 ARC ARF1 ARF5 ARHGAP9 ARID3B ARL15 ARL17A ARL2 ARPC2 ARRB1 ARRDC3 ARRDC4 ASAH2B ASF1B ASPHD1 ASXL2 ATG2B ATL1 ATOH7 ATP5MC1 ATP6AP1 ATP6V0D2 ATP6V1E1 ATXN1L AURKB AUTS2 B3GALNT1 B4GALNT3 B4GALT2 B4GALT5 B9D2 BABAM1 BABAM2 BAGE BAIAP2L2 BAK1 BBS7 BCL10 BCL2L11 BCL7C BEST1 BEST2 BEX5 BICC1 BIRC3 BLCAP BLID BLOC1S3 BLTP3A BMAL2 BMPR2 BNIP1 BNIPL BST1 BTAF1 BTBD1 BTBD2 BTBD7 BTC C10orf143 C12orf60 C14orf119 C15orf40 C19orf53 C19orf73 C1RL C22orf39 C2orf42 C2orf69 C3 C3orf52 C3orf70 C5orf34 C6orf15 C7orf57 C9orf152 C9orf43 CALCRL CALHM5 CAMK1D CAMK2N2 CAMSAP2 CAND2 CANX CAPN8 CAPNS1 CAPNS2 CAPRIN2 CAPZA2 CARF CATSPERE CCDC116 CCDC121 CCDC142 CCDC15 CCDC169-SOHLH2 CCDC43 CCDC92 CCND1 CCNP CCSER2 CD177 CD28 CD74 CD81 CD86 CDC42EP3 CDC5L CDCA3 CDCA4 CDIPT CDK17 CDK2AP2 CDK5RAP3 CDK8 CDS1 CDYL CEP104 CEP55 CEP95 CFAP70 CFAP99 CHD4 CHI3L2 CHIC1 CHIC2 CHRNA3 CHST1 CIB1 CIMIP2C CISH CLBA1 CLDN9 CLN3 CLOCK CLTC CLU CMTM3 CNBD2 CNGA4 CNIH4 CNNM4 CNTNAP3 COASY COBLL1 COL11A1 COL13A1 COL18A1 COLQ COMMD5 COPE COPS4 COPS6 COPS7A COQ8B CORO2A CORO7-PAM16 COX4I1 COX7A2L COXFA4L3 CPAP CPEB3 CPNE1 CPNE4 CRB3 CRK CRNN CRY1 CRYAB CSDE1 CSGALNACT2 CSMD1 CSNK2A1 CSPP1 CSRNP2 CTBP2 CTSA CTSD CTSZ CUL2 CUL3 CXCL16 CYB561A3 CYC1 CYGB CYLD CZIB DAO DAW1 DCAF5 DDI2 DDX50 DDX6 DENND2A DESI2 DEXI DGKE DHFR DHRS2 DHX15 DIS3L DMAC2 DMBT1 DMKN DMRTA1 DMTF1 DNAAF10 DNAAF2 DNAJB6 DNAJC15 DNASE2 DNER DNLZ DNM1L DOK7 DPY19L2 DRAP1 DRICH1 DTHD1 DTX2 DUSP8 DYNC1LI2 DYRK4 E2F3 E2F7 EBF1 ECM1 ECPAS ECSIT EDN2 EFCAB10 EFEMP1 EFHD2 EGF ELAPOR1 ELF1 ELL2 ELOB ELOF1 ELP2 ELP5 EMC4 EME2 EML5 ENPEP ENPP2 ENPP4 EPC2 EPOP EPSTI1 ERC1 ERCC8 ERGIC3 ERICH3 ERICH5 ERICH6 ERLIN1 ESF1 ESRP2 ESRRA EVA1A EXO5 EXOC5 EXOSC5 EZHIP F2RL2 FAAP24 FAH FAHD2A FAHD2B FAM107B FAM110D FAM124A FAM135A FAM13B FAM168B FAM209A FAM217B FAM222B FAM227A FAM32A FANCM FARS2 FBXO24 FBXO30 FBXO48 FBXW10B FCF1 FCGBP FCHSD1 FGF19 FGFR2 FGFRL1 FGR FHL3 FILIP1 FIS1 FKBP2 FKBP8 FOXO3B FOXRED1 FOXRED2 FRK FRRS1 FUBP3 FUT1 FUT9 FYTTD1 FZD8 G3BP2 G6PD GABRG1 GDPD3 GDPD5 GFER GFOD2 GGH GIGYF1 GIGYF2 GIMAP2 GIN1 GIT1 GK GLRX3 GLS2 GNA12 GNAT2 GNG11 GOLGA1 GOLGA6L10 GOLGA7B GON4L GPCPD1 GPR137B GPR75 GPR84 GPRIN2 GPSM3 GRHPR GRID2 GRK2 GRN GRPEL2 GSTZ1 GXYLT1 GYG2 H2AC13 H2AZ1 H3C13 H4C8 HACD2 HAL HBS1L HDAC10 HDAC3 HDAC4 HDHD3 HDX HEATR5A HELQ HENMT1 HERPUD1 HFE HIPK2 HIVEP1 HLA-B HLA-DMA HLA-DPA1 HLA-DRA HLCS HMOX1 HPS1 HPS5 HSD17B14 HSD17B2 HTT ICA1 ICE2 ID1 IFI16 IFI30 IFI44 IFI6 IFIH1 IFIT3 IFNAR1 IFNL1 IFT57 IGSF3 IGSF9B IL6 INAVA INF2 ING3 ING5 INSL4 IQCF1 IQCH IRAG1 IRF5 ISM1 ITGA10 ITGA7 ITGAM ITPRID2 ITSN2 JMJD7 JOSD1 JPT1 KANK3 KAT6A KATNBL1 KCNV1 KCTD10 KCTD20 KCTD7 KCTD9 KDF1 KDM6B KDM7A KEL KIAA1328 KIF22 KLHDC1 KLHL20 KLHL4 KLHL9 KLK14 KLK8 KMO KMT5A KPNB1 KPTN KRT7 KRT8 KRT83 KRT9 KRTAP2-1 KRTCAP2 L3HYPDH LAPTM5 LFNG LHFPL2 LHX9 LIAT1 LIN52 LIN54 LINGO2 LIPT2 LLGL2 LNPEP LOC728743 LPCAT3 LRIG3 LRRC26 LRRC39 LRRC70 LRRFIP1 LRRN4 LRRTM4 LSMEM2 LTB4R LTB4R2 LTBR LY6D LY6E LYNX1 LYPD1 LYPLA2 LZIC MACROD2 MADD MAF1 MAFK MAGEA2B MAGEC1 MAML1 MAMSTR MAN1B1 MANBAL MAP2 MAPK1 MAPK12 MAPK6 MAPK8 MAPKAPK5 MARCHF5 MARVELD2 MCRS1 MDC1 MDH2 MECP2 MECR MED1 MED24 MED26 MEGF11 MEN1 METTL16 MFN1 MGLL MIA2 MIB2 MINDY1 MKX MMP7 MMS19 MOB3B MORN3 MPP3 MRAS MRNIP MRPL14 MRPL51 MRPL53 MSANTD2 MSANTD4 MT1M MTF1 MTFR1 MTMR1 MTMR12 MTMR9 MTUS2 MUC12 MUSK MUTYH MVB12A MYBPC3 MYH7B MYL5 MYL6 MYO5A MYOZ3 NAA25 NAA38 NABP1 NADSYN1 NANP NAPRT NAT2 NAV3 NBPF3 NBPF9 NCAN NCBP2AS2 NCCRP1 NCF2 NDP NDUFA9 NDUFB7 NDUFV1 NEB NELFB NEURL2 NFATC2IP NFE2L2 NFKBIE NFYB NHERF2 NHSL1 NME4 NME6 NMRAL1 NOP10 NOS2 NOTUM NPIPB9 NPNT NPTXR NR2C1 NRAS NRDE2 NRG1 NRGN NRIP3 NRM NSD3 NSDHL NSF NSRP1 NTF4 NUDT16 NUDT19 NUDT9 NUGGC NUMBL NUP205 NUP98 NUTM2F NXNL2 NYX OAS1 OBI1 OBSCN OBSL1 OR2AG2 ORMDL1 OSBPL11 OSTM1 OTUD4 OTUD7B OVCH2 OXSM P2RX6 P4HA3 PABPC3 PACS2 PACSIN1 PAFAH1B1 PAFAH1B2 PAFAH1B3 PANK3 PARD3 PATL1 PAX9 PAXBP1 PCDH19 PCDHB10 PCDHB15 PCDHGB7 PCDHGC5 PCF11 PCGF5 PCGF6 PCNT PDCD10 PDE4D PDE6A PDPK1 PDPN PDPR PDXK PDZD11 PDZD8 PEAK1 PEF1 PELI3 PEMT PFKFB4 PGGT1B PGLS PGRMC1 PHF12 PHF19 PHF8 PHKA1 PHLDB2 PI4K2A PICALM PIGA PIGL PIGY PIH1D1 PIK3C2A PIP4P1 PISD PKHD1 PKNOX2 PLA2G4E PLCE1 PLCL2 PLEKHO1 PLK1 PLOD2 PLPP2 PLPPR2 PMS2 POC1A POLR2J POLR3A POMGNT1 POR POTEJ POU3F2 PPARD PPFIA1 PPIE PPME1 PPP1R13B PPP1R2 PPP1R21 PPP3R1 PPP4C PPP4R3A PRAM1 PRDX2 PRELID2 PRICKLE4 PRKAB2 PRMT2 PRODH PRPF18 PRPF39 PRPH PRPSAP1 PRR13 PRRX1 PRXL2C PSMB3 PSMB4 PSMB5 PSMB6 PSME4 PTH1R PTPN22 PTPRA PTPRCAP PYGO2 PYURF QRICH2 QSER1 QTGAL RAB18 RAB23 RAB29 RAB3C RAB3GAP1 RAB3IL1 RAB40AL RAB40B RAD17 RAD23B RAD51B RAD54B RAET1G RAI1 RAI14 RALB RALGAPB RANBP2 RAP1GAP2 RAP2C RAPH1 RASGRF2 RASSF6 RBAK-RBAKDN RBBP9 RBM39 RC3H2 RCN3 REC8 REP15 RFNG RGPD6 RGS16 RGS2 RHBDL1 RIBC2 RIMBP3 RIPK2 RLF RND2 RNF187 RNF2 RNF24 RNF26 RNF6 RNGTT ROCK2 ROGDI RORC RPL10 RPL29 RPL7A RPLP0 RPP14 RPP38 RPS19 RPS6KA5 RPS6KC1 RPUSD3 RREB1 RRM1 RRN3 RTL8A RTL8B RUNX1T1 S100A16 S100A5 S100P SACS SAMD12 SAMD4A SAMD9 SAP30 SAP30L SATB2 SAXO4 SBNO2 SCAF8 SCFD1 SCGB1A1 SCN4A SCYL2 SDC4 SDS SEC16A SEC61B SEC62 SEC63 SEMA4F SEMA6A SENP1 SEPTIN6 SERBP1 SERP1 SERPINE2 SERPINF1 SEZ6L2 SFMBT1 SGPL1 SGSM3 SGTB SH3BP1 SHC4 SHH SHOC1 SIGLEC15 SIKE1 SIPA1L1 SIRPG SIRT2 SLC22A3 SLC24A4 SLC25A30 SLC25A45 SLC25A47 SLC25A6 SLC2A4 SLC31A1 SLC34A1 SLC35B3 SLC35D4 SLC37A1 SLC38A1 SLC38A2 SLC39A2 SLC39A6 SLC3A1 SLC41A2 SLCO2A1 SLIT1 SLIT3 SLK SMAD2 SMARCAL1 SMARCC1 SMC1A SMC1B SMDT1 SMIM13 SMIM5 SMIM8 SMURF1 SMYD2 SNRPB SNRPD3 SNX15 SNX5 SNX6 SOBP SORBS3 SOS2 SOST SPAG8 SPATA20 SPEG SPMAP1 SPPL2A SPTLC2 SPTY2D1 SRD5A1 SRD5A3 SRP72 SRRM1 SS18 SSNA1 ST3GAL6 STAC3 STAT1 STK38L STX4 STX6 STYK1 SUN3 SYNGR2 SYT7 SYT9 SYTL1 TACC2 TACC3 TAGAP TAS2R14 TAS2R50 TATDN1 TBC1D10A TBC1D3F TBP TCF20 TCN2 TECR TENT2 TET2 TET3 TEX14 TEX264 TEX9 TFCP2L1 TFPT TGFB1I1 TGOLN2 TIGD2 TLN2 TLR3 TLR4 TMED5 TMEM106A TMEM141 TMEM165 TMEM205 TMEM208 TMEM243 TMEM255B TMEM266 TMEM54 TMEM70 TMEM86A TMEM87A TMUB1 TNFRSF4 TNPO1 TOR1AIP2 TP53BP2 TP73 TPRA1 TRAK2 TRAPPC8 TRIM44 TRIM7 TRIP11 TRIP12 TRMT44 TRMT61B TRPV3 TSNARE1 TSPAN18 TSPAN4 TSSK3 TST TTBK1 TTC12 TTC14 TTLL5 TUBA4B TUBA8 TULP4 TWF2 TXNRD1 TXNRD2 TYSND1 TZMP1 UAP1 UBE2I UBE2K UBE2Q2 UBE2Z UBE3A UBE3C UBE3D UBLCP1 UBQLN1 UBR1 UBXN11 UBXN2A UBXN2B UCHL1 UCN2 UFM1 ULK1 UNC119B UNC45A UNC80 UQCRC1 UROD USP11 USP12 USP15 USP37 USP53 UTP14C UVSSA VASH2 VLDLR VMA21 VPS11 WAPL WASHC3 WDR13 WDR82 WNT2B WNT4 WRN WTAP XIAP XPOT XPR1 YBX1 YIF1B YIPF3 YLPM1 ZBTB17 ZBTB21 ZBTB7A ZC3H12C ZC3H14 ZC3H8 ZC3HAV1 ZDHHC12 ZDHHC23 ZFAT ZFP28 ZFTRAF1 ZG16B ZMYM5 ZNF10 ZNF107 ZNF12 ZNF140 ZNF189 ZNF200 ZNF233 ZNF254 ZNF281 ZNF287 ZNF317 ZNF354C ZNF396 ZNF419 ZNF445 ZNF470 ZNF484 ZNF562 ZNF564 ZNF569 ZNF571 ZNF573 ZNF599 ZNF609 ZNF619 ZNF624 ZNF625 ZNF626 ZNF629 ZNF708 ZNF75A ZNF775 ZNF785 ZNF829 ZNF844 ZNF846 ZNF853 ZNF90 ZRANB1 ZSCAN26 ZUP1

Column: jcav12p2673s2.xlsx-Down-regulated_genes_in_EBF1-Unnamed_0
Caption: Supplementary table 3  Click here for additional data file
Genes (650): ABCA12 ABCC12 ABCC4 ABHD2 ABRAXAS2 ACER3 ACOT4 ACTR3B ADAR ADCYAP1R1 ADGRA2 ADIPOR2 ADSS2 AGAP1 AHDC1 AHNAK AIDA AIFM3 AIRIM AKAP5 AKAP6 AKNA ALDH1L2 ALG10 ALMS1 AMMECR1 AMPD1 ANAPC1 ANKRD30B ANKRD40 AOC3 AP2B1 APOOL ARHGAP9 ARID3B ARL15 ARRDC3 ARRDC4 ASXL2 ATG2B ATOH7 ATP6V0D2 ATP6V1E1 ATXN1L AUTS2 B3GALNT1 B4GALNT3 B4GALT5 B9D2 BAGE BAIAP2L2 BBS7 BCL10 BCL2L11 BEST2 BEX5 BIRC3 BLID BLTP3A BMAL2 BMPR2 BNIPL BTAF1 BTBD1 BTBD7 C10orf143 C22orf39 C2orf42 C2orf69 C3orf52 C5orf34 C6orf15 C7orf57 CALCRL CALHM5 CAMSAP2 CANX CAPRIN2 CAPZA2 CCDC121 CCDC142 CCDC15 CCDC169-SOHLH2 CCDC43 CCND1 CCNP CCSER2 CD28 CD86 CDC42EP3 CDC5L CDK17 CDK8 CDS1 CDYL CEP104 CEP55 CEP95 CFAP70 CFAP99 CHD4 CHIC1 CHRNA3 CIMIP2C CLBA1 CLOCK CLTC CNIH4 CNNM4 COBLL1 COL18A1 COPS4 COPS7A CPAP CPEB3 CPNE4 CRB3 CRK CRNN CRY1 CSDE1 CSGALNACT2 CSMD1 CSNK2A1 CSPP1 CSRNP2 CTBP2 CUL2 CUL3 CXCL16 CYLD DDI2 DDX50 DDX6 DESI2 DGKE DHFR DHX15 DIS3L DMBT1 DMRTA1 DMTF1 DNAAF10 DNAAF2 DNAJB6 DNER DNM1L DRICH1 DTHD1 DUSP8 DYNC1LI2 E2F3 E2F7 ECM1 ECPAS EFCAB10 EFEMP1 EGF ELF1 ELL2 ELP2 EME2 ENPEP ENPP2 ENPP4 EPC2 EPSTI1 ERC1 ERICH3 ERICH5 ERLIN1 ESF1 EXOC5 F2RL2 FAAP24 FAM107B FAM110D FAM135A FAM13B FAM168B FAM217B FAM227A FANCM FBXO30 FBXO48 FBXW10B FCF1 FCGBP FGF19 FGFR2 FGR FOXO3B FRK FRRS1 FUBP3 FUT1 FUT9 FYTTD1 FZD8 G3BP2 GGH GIGYF1 GIGYF2 GIN1 GK GLRX3 GNA12 GNAT2 GNG11 GOLGA1 GOLGA6L10 GOLGA7B GON4L GPCPD1 GPR137B GPR75 GPR84 GPRIN2 GRPEL2 GXYLT1 GYG2 H2AC13 HACD2 HBS1L HDAC4 HDX HEATR5A HELQ HENMT1 HERPUD1 HIPK2 HIVEP1 HLA-DPA1 HLCS HPS5 HSD17B14 HTT ICE2 IFI16 IFI44 IFI6 IFIH1 IFIT3 IFNAR1 IGSF3 IL6 INAVA ING3 ING5 IQCF1 IQCH ISM1 ITGA10 ITGA7 ITGAM ITPRID2 ITSN2 JOSD1 KANK3 KAT6A KATNBL1 KCTD10 KCTD20 KCTD7 KCTD9 KDM6B KDM7A KEL KIAA1328 KLHL20 KLHL4 KLHL9 KMT5A KPNB1 KRTAP2-1 L3HYPDH LHFPL2 LHX9 LIAT1 LIN54 LNPEP LPCAT3 LRIG3 LRRC26 LRRC39 LRRC70 LRRFIP1 LRRN4 LTB4R LTB4R2 LZIC MACROD2 MADD MAFK MAGEA2B MAGEC1 MAML1 MAP2 MAPK1 MAPK6 MAPK8 MAPKAPK5 MARCHF5 MARVELD2 MDC1 MECP2 MED1 MED26 MEGF11 METTL16 MFN1 MGLL MIA2 MOB3B MORN3 MRAS MSANTD4 MT1M MTF1 MTFR1 MTMR1 MTMR12 MTMR9 MUC12 MUSK MYO5A MYOZ3 NAA25 NABP1 NANP NAT2 NAV3 NCCRP1 NCF2 NDP NEB NEURL2 NFATC2IP NFE2L2 NFYB NHSL1 NOS2 NPIPB9 NPTXR NR2C1 NRAS NRDE2 NSD3 NSF NSRP1 NUDT16 NUDT19 NUP205 NUP98 NXNL2 NYX OAS1 OBI1 OR2AG2 ORMDL1 OSBPL11 OSTM1 OTUD4 OTUD7B P4HA3 PACSIN1 PAFAH1B1 PAFAH1B2 PANK3 PARD3 PATL1 PAX9 PAXBP1 PCDH19 PCDHB10 PCDHGC5 PCF11 PCGF5 PCGF6 PCNT PDCD10 PDE4D PDE6A PDPK1 PDPR PDXK PDZD8 PEAK1 PGRMC1 PHF12 PHF8 PHKA1 PHLDB2 PI4K2A PICALM PIGA PIGL PIK3C2A PISD PKNOX2 PLA2G4E PLCE1 PLCL2 PLOD2 PLPPR2 PMS2 POLR3A POU3F2 PPARD PPFIA1 PPP1R13B PPP1R2 PPP3R1 PPP4R3A PRAM1 PRELID2 PRKAB2 PRPF18 PRPF39 PRRX1 PRXL2C PSME4 PTH1R PTPRCAP QRICH2 QSER1 RAB18 RAB23 RAB29 RAB3GAP1 RAB40AL RAD17 RAD23B RAD51B RAD54B RAI1 RAI14 RALB RALGAPB RANBP2 RAP1GAP2 RAP2C RAPH1 RASGRF2 RASSF6 RBBP9 RBM39 RC3H2 RCN3 REC8 RGS16 RGS2 RIPK2 RLF RND2 RNF2 RNF24 RNF6 RNGTT ROCK2 RPP14 RPS6KA5 RPS6KC1 RREB1 RRM1 RRN3 S100A5 SACS SAMD12 SAMD4A SAMD9 SAP30L SATB2 SAXO4 SBNO2 SCAF8 SCFD1 SCN4A SCYL2 SDC4 SEC16A SEC62 SEC63 SEMA6A SENP1 SERBP1 SERP1 SERPINE2 SFMBT1 SGPL1 SGTB SHC4 SHOC1 SIKE1 SIPA1L1 SLC22A3 SLC24A4 SLC25A30 SLC25A45 SLC31A1 SLC34A1 SLC35B3 SLC35D4 SLC37A1 SLC38A1 SLC38A2 SLC39A2 SLC39A6 SLC3A1 SLC41A2 SLIT3 SLK SMAD2 SMARCC1 SMC1A SMC1B SMIM13 SMIM8 SMURF1 SMYD2 SNX5 SNX6 SOS2 SOST SPPL2A SPTLC2 SPTY2D1 SRP72 SRRM1 SS18 ST3GAL6 STAC3 STAT1 STK38L STX6 STYK1 SUN3 SYT9 TACC2 TAS2R14 TAS2R50 TCF20 TENT2 TET2 TET3 TEX14 TEX9 TFCP2L1 TGFB1I1 TGOLN2 TLR3 TLR4 TMED5 TMEM243 TMEM70 TMEM87A TNFRSF4 TNPO1 TOR1AIP2 TP53BP2 TRAK2 TRAPPC8 TRIM44 TRIP11 TRIP12 TRMT44 TRPV3 TTC12 TTC14 TTLL5 TUBA4B TULP4 TXNRD1 UAP1 UBE2K UBE2Q2 UBE2Z UBE3A UBE3C UBE3D UBLCP1 UBQLN1 UBR1 UBXN2A UBXN2B UCHL1 UFM1 ULK1 UNC119B USP12 USP15 USP37 USP53 UTP14C UVSSA VASH2 VLDLR VMA21 WAPL WDR82 WNT2B WRN WTAP XIAP XPOT XPR1 YLPM1 ZBTB21 ZBTB7A ZC3H12C ZC3H14 ZC3H8 ZC3HAV1 ZDHHC23 ZFAT ZFP28 ZMYM5 ZNF10 ZNF107 ZNF12 ZNF140 ZNF189 ZNF233 ZNF254 ZNF281 ZNF317 ZNF354C ZNF419 ZNF445 ZNF470 ZNF484 ZNF562 ZNF564 ZNF569 ZNF573 ZNF609 ZNF619 ZNF624 ZNF625 ZNF629 ZNF708 ZNF75A ZNF785 ZNF844 ZNF846 ZNF853 ZNF90 ZRANB1 ZSCAN26 ZUP1
